Source: Rummagene, which extracts columns of genes from supplementary tables. Genes are given as human symbols even where the study used another organism, and not in the table's order.

Genes (1069): PDCD1LG2, FXYD1, CLDN3, EME1, PHYKPL, NUP85, SVEP1, NCAPH2, SLC5A2, KCND2, ACVRL1, NAA38, LAMTOR1, SSR4, ACAD10, SPINT1, ZNF446, SCARB1, WNT1, WASHC3, BHMT2, NDP, MIS18BP1, RMI1, ELK1, ZNF346, HERC2, RBM43, TLE1, BGLAP, CDKN2B, LAMTOR4, EGLN2, HEATR1, SMAGP, VPS51, LAMB3, UVSSA, GATA1, RAI2, RIN3, SLC25A47, SLMAP, SEC16B, COPZ1, ZNF23, CERS5, SCNN1D, DLG5, TSC1, NAT2, ZNF862, GTF2H5, UNCX, KLF17, CCAR2, CD48, PIWIL1, BLTP2, HYCC1, PFN1, PILRA, PLCXD3, NUFIP1, ABRAXAS1, WDR88, TXNDC12, SLC25A10, ANKFY1, DAXX, PRKAR2B, PRSS57, DECR2, DGKQ, FERMT3, ISYNA1, RAD1, RAB40A, RRH, UNG, TMEM51, CLSPN, ARHGEF6, CARM1, KLKB1, IRAG2, SHPK, RTL5, WDR83, SPPL3, METTL23, PDE4B, HNRNPM, ARID5A, SWSAP1, ABRACL, PPRC1, RER1, SIPA1, LEMD1, CCRL2, NHLRC2, PHRF1, ADORA1, TMEM95, IL13RA2, BRD7, DNAJA1, ALG10, STK11, NMT1, CIMIP2A, STAG2, CPNE9, QPRT, MS4A15, SMARCD2, WFIKKN1, ACADSB, RAX2, SPATA2, IK, KCNN2, FOS, PRELID3A, PGP, SUDS3, PLXNA1, EGFL6, AMD1, PKMYT1, MATK, PDCD5, FBXO17, CIRBP, HES4, SRP19, HJV, IFT54, COPS5, MCU, NKAIN4, PDCL, NTPCR, KDM1A, PRKAG1, CASP3, IRAK2, TIAM1, CASP2, SOBP, PTH, NDUFC2, FUS, ALOX12B, TIPE1, PPP1R7, LRTM2, SPACA3, MAT2A, ZRANB2, TLR3, CEP120, NADK, PHLDA2, CALR3, GEN1, TMEM201, AQP3, MEIS1, KRT17, TMEM252, INO80C, IAH1, RRAGA, ODF4, APOO, ZNF737, ROMO1, TM2D3, REG3A, ATP6V0D1, RTBDN, PPP6C, AGFG2, TMEM242, CTPS2, FAM120A, GSDMA, PITRM1, EFCAB12, ZFX, PCOLCE2, STX12, AFF2, CDH6, MELK, LRRC41, SLC1A4, RNF144A, DDI2, GPHA2, BBX, KLHL17, TRH, RASA2, SCAF4, CNTROB, DCUN1D2, RNASE12, COPS2, HIRIP3, METTL3, ZNF76, ANXA2R, USP22, KDM5A, CCDC167, CALB2, JMJD8, WDR93, RB1, ATXN7L2, DNAJA2, POP1, MED18, MIIP, RBBP5, TYRO3, TSSK1B, SCG3, CMA1, SCAP, S1PR4, MEAF6, PRKCI, CAND1, UBE2G2, NF1, CENPQ, PROSER2, KIF2A, TGFBI, SMCHD1, UBE2M, LTB, GTF3C2, YTHDF2, ZNF222, CHAC2, STAB1, ESRP1, SNAPC5, USP18, RABGAP1L, NRM, AACS, CYP27B1, GPA33, AKT1, ARL10, URM1, BGN, CYB5R4, EPN3, ZDHHC14, TERF2IP, HYAL2, ASAP3, TMC8, PCDH12, MFAP2, MIPEP, ERBB3, BRD9, DAPK3, ZNF469, BCL6, GLP2R, MEF2D, OR52J3, CDC26, HSP90AB1, DHX34, ZNF90, USP32, ART1, GMEB2, PTEN, SLC35A1, GALC, ASF1A, SULT4A1, FBXO42, CCDC158, ZNF431, ZNF626, PIGL, SLC31A1, SFTPC, SLC71A1, PEX12, RUSC1, RPL3L, TMEM151A, LHX9, UBE2O, AKAP6, CCDC25, IQCC, PLEKHG4, ADAR, TGFBR3L, SALL1, ZNF395, MEGF6, PMS2, STRADA, CNOT1, RTL9, ERI1, PDIK1L, TMUB1, CYP26A1, ADRA2B, OSBPL7, HNRNPA0, ANAPC7, ALG12, MBD6, MAPK7, OPA1, ZBTB45, TFCP2L1, TIMM13, SLC26A1, CASP10, ZDHHC6, ZMYND10, DEF8, TSPYL6, TRIM46, TRPV2, TNFRSF10B, CCNE1, LPO, PUS1, LDLRAD3, MPRIP, SNX24, COX7A2L, RAB41, PANK1, CDH19, PYGO2, SPTAN1, BBC3, HOXD1, KLF1, ARID1B, GFRA3, ATP1A1, FGFR1, YIF1A, SYNPO2L, TP53I13, RANGRF, PAX6, TTC7B, NBL1, ZNF500, KRTAP1-5, PRH2, GPALPP1, EFR3A, NID1, NKIRAS2, CCNC, PDCD10, MED16, RAB14, PPP6R3, SLC49A3, PLK2, CASP4, SRPK1, FBXL7, LMNA, CYLD, TSPAN7, DDX53, ADI1, CDKN2A, PPIB, MTTP, TMEM234, TADA2B, B3GAT1, GPBP1, UBE2G1, CYB5B, ZNF511, H1-2, MZT2B, UBASH3B, ATP6V1G1, RAB6A, RPL39, SPICE1, C1QTNF9, DHX58, MECOM, RAB40C, LRRC57, NLRP2, MAMLD1, MRS2, NAT9, CNN3, ADH4, STEEP1, LATS2, DAB2IP, EGR1, RSPH9, RASSF5, ANKRD39, SERAC1, KIFC1, TSPO, LPAR6, REN, FAM124B, FAU, FGB, PRL, TUBB4A, FBXO2, RFX2, TFAP2C, H2AC12, ATG16L1, SDR39U1, CAMKMT, HADHA, RPRD2, DHCR24, HTR3D, ANGEL1, VEZT, TBP, KLF4, TFDP2, PER3, PAGR1, KIFBP, ZNF609, LLGL1, RANBP2, SLC33A2, TRIM23, CASP7, CLPP, OLA1, POC1B-GALNT4, LRPPRC, FBXO36, RGN, RNF166, ZNF578, SEMA3E, SLC38A12, AP3D1, NRP2, MTG1, SYT16, TMEM40, CASP6, PPP1R2, DIO2, SLC25A35, KDM6B, GMPS, SND1, P2RY11, IQGAP3, DYNLT2, IFIT5, SMARCC2, WDR45B, VTN, TUBB1, P2RY13, SOX2, CCNG1, RANBP9, CFAP65, TMPRSS3, KLHL23, MRPS27, DHX37, PTPRM, ARID1A, CD38, TRIT1, EGLN1, CLEC1A, MDM2, DNTTIP2, METTL14, ONECUT3, MAP1A, ZNF367, QRICH2, TP53, PYROXD2, GBGT1, PRAF2, OR5A1, VPS13C, PKN3, SLC39A2, FLOT2, PUM3, RNF31, OR3A2, ARID3C, ATRIP, COL4A1, ARID4B, MDFI, HPRT1, LGR6, MCL1, EIF3K, KLF6, TSPAN6, PLPP4, TMEM106B, AMN, ST6GALNAC3, SKIC8, CASP5, SSBP4, GRM7, SLC35H1, APPL1, CIMAP1B, SOWAHD, MAP1LC3B, CCSAP, TRMT1L, CKAP2, CDKN2C, PILRB, CLPB, PEX7, SLC27A1, NABP2, PLEKHA7, PPM1H, APRT, CHCHD6, SLC24A1, PTPN14, TRIM6-TRIM34, BNIP3, MORF4L1, UTP3, AK4, TMCO2, OXLD1, GJA3, MORC4, FITM2, PPCDC, MAD2L2, SPAG7, LRP5, FBN2, STARD9, CLPSL1, PNCK, GLIS3, NEUROD2, MDC1, GAB1, SOX5, IFI27L1, COX6A2, PIK3CA, SRCAP, GABRR2, RPIA, KCNK12, ACP5, PPP1R3F, GRAMD1B, WRAP73, CYP27C1, YME1L1, DTX1, WDR62, VPS18, CBLN1, PRSS21, PRKRIP1, FDXACB1, WDR90, SLC13A2, PPIL3, TOP1MT, KIAA0232, ALG14, PSMC4, ME3, ZNF185, RANBP1, EPAS1, RRAGD, NCKAP1L, P2RX2, SRRD, GPR50, CDH11, HRNR, GSTA3, TMEM240, RNASE7, RNF152, C9, OR10A3, MTHFD2, OPN4, GMPPB, BROX, TSPAN3, NR2C2, CENPA, KIAA0825, CENATAC, MGRN1, R3HDM4, PTCHD1, PYM1, LINS1, SLC51A, IGFLR1, LRIT2, TMEM132E, SELPLG, SLC6A18, KALRN, EGFR, FBXO8, SAXO4, ZNF425, ELAC1, AP2S1, SREBF2, SIGLECL1, RMND1, HDAC8, HSF5, GPR137B, DNAJC7, H2AX, FUT7, ATP2B3, MLST8, TPRN, ASIC2, SMARCA5, HAMP, SUPT16H, DUSP12, RIC1, ATP6V1D, NUP210, DPY19L1, IL1R2, MRPS18C, KCTD10, HELZ2, EPOR, ARHGEF1, HID1, CERS4, TRNAU1AP, SENP2, ARHGAP9, BLOC1S1, MED10, OVCA2, ARL1, KIAA1191, SPATA12, TSC22D2, CMTM3, FBXL12, PGD, TM9SF3, RNF14, WASHC5, CSTL1, METTL1, NANP, CALD1, RDH11, PUSL1, MOGAT3, RAB21, CDHR2, TTL, MDH1B, TIE1, UBA6, HLA-A, BSG, LRRC71, ACKR5, ID4, PPP4R1, UMPS, ZC3H4, IRF2BP2, CMYA5, AAMP, ELP1, MON1B, MAD1L1, VDAC1, USF1, DPYSL5, ZMYM3, MZB1, DDN, MPND, SNTA1, FZD10, KIF20A, NMT2, CNOT11, DENND4B, FAM174A, WWC2, TGFBR2, DCLK1, GBP2, FLCN, SPRR1A, NT5C2, ICAM3, EPHX1, ENDOU, H1-8, DNMBP, KDM3B, CALU, SC5D, ZNF714, RHNO1, ATP13A4, GDF10, TPK1, TGFBR1, EVI5, TAOK1, EP300, LYPLAL1, ACP3, FOXM1, CDK13, RTL8C, CRYBB2, FRK, FAM117A, DHFR2, SSX1, OR6C6, CASP14, LILRA6, NCKAP1, CDCP2, THAP4, EMILIN2, PADI4, ACO2, RAB10, FH, RAB1A, D2HGDH, CLIP3, USP14, CCND3, CDK10, KANK4, DDX39A, BRCC3, CCNI, KRT1, CAB39, RBMS2, RHOQ, ADAMTS5, CASP1, DSC3, P4HB, DRD5, RNASEH1, STRIP1, DCN, PTGDR, SPATA4, CAPS, DNASE1L2, LMO1, SETD9, HDAC2, RASGEF1B, CREBBP, CRACDL, CLN3, PTK2B, DNAH10, HGS, NUP50, ADH5, DCST1, PTCH1, CGN, PATE2, HOXD3, CCDC77, SPATA33, DAZAP2, WBP4, PIPOX, EPO, XPO6, FMO3, DIAPH3, IL23A, PEX3, TMED1, KBTBD2, TRAF2, PSENEN, IER3IP1, NFKB1, COG8, POLR2M, DNAJC22, CRHR2, SLC22A15, FOXP1, NTMT2, HEMGN, KLHL18, ADPRS, CLTB, PPOX, ZNF148, SEC24A, COQ3, BLOC1S2, COL3A1, DLX5, CYP2C9, PPIH, STOX1, CASQ1, KMT5A, HIGD2A, ZNF217, MBOAT7, RHOH, RRBP1, KDM5B, MAP3K7, RNF2, EHD4, VPS45, TAB3, ALG9, SNED1, IGFBP6, AWAT1, PTPRCAP, CEBPE, EFNA4, AHCY, MED15, POC1A, SP2, LMO2, ZBTB33, LEMD2, RFK, HPN, TMEM259, MTMR4, TXNL4A, FAM76B, ZNF235, ATP2C2, CPLX4, PEX19, ARHGDIG, ZNF860, ABCG2, MYEF2, DRD4, ITGB7, IL1A, OR6A2, IGF2BP2, BAD, SMIM3, EXO1, MBTPS1, CAPN7, PHACTR4, OR10AD1, TEX11, ANKRD16, ECHDC2, CLDN15, PHF14, COPS4, YTHDF1, APBA2, VPS35, CASP12, ZNF559, TAS2R40, CD4, HENMT1, ARID3A, E2F4, OGFOD3, NME6, ALDH1L1, TMEM192, SLC13A4, EPS15, CCDC172, TUSC1, RAB9A, CSTF2, TSC2, MPHOSPH6, WDR83OS, TMC1, ZNF14, TRPV4, CALHM3, B3GALT4, NAGA, SCN10A, UBTD1, IGSF5, KATNB1, DBF4B, MRM1, RIN1, BST2, SOX11, EGFLAM, TAF10, LATS1, ATAD1, LEAP2, DNM1L, MAP2K3, TAF5L, GINS2, KLHDC7A, SETD2, NHLH1, CTBP1, GPATCH1, GRM5, ZNHIT2, PWWP2B, SACK1E, RTTN, ZSCAN9, PTBP1, CASP9, SIMC1, MPV17L2, COMMD3, SYT6, EMC6, ZNF582, SURF4, SLTM, IMPDH2, ST7, MVD, CNEP1R1, EMC7, OR10A2, GNMT, LYPD6B, HCFC1R1, LRRC59, PIBF1, NF2, ALDOB, SLC25A29, STAM2, DYDC2, SOX4, FAM171A2, CASP8, FAM89B, ZBTB7A, VSNL1, OR2T8, DSCC1, SLC25A48, FBXW10B, MYL12A, TRAP1, GSC2, ANXA4, CCNL1, ZBTB14, LRRC4C, CENPK, SIDT1, RNMT, GPATCH3, PRRC2A, REG1A, ARHGEF15, NFE2, ARL2BP, OGFOD2, ZNF580, ZNF839, PRKCA, PIM2, STX2, DNLZ, POLE4, RBSN, CISD3, NEBL, PRDM7, ST3GAL3, SCO1, CLK3, PABIR1, RGS13, STXBP5, FSD1, DTHD1, ASXL1, TRIP12, FABP3, ADORA2A, PRR12, PAX9, GDF9, TIMM17A, ZSWIM6
Column: media-2.xlsx-sgRNA-seq_results-geneName
Caption: non-targeting controls (110 sgRNAs). In total this library contained 6591 sgRNAs targeting 1079 genes (**Table S1**)

Genes (76): MAD2L2, KDM3B, RANBP9, INO80C, FBXO42, ELP1, STAG2, RHNO1, BLTP2, MLST8, YTHDF2, SCARB1, TIMM13, CDK10, METTL23, POLR2M, ISYNA1, RAB1A, CNOT11, CIRBP, PFN1, ITGB7, H2AX, PPP6C, CENPA, NMT1, TMEM259, ROMO1, NABP2, FBXL12, ASF1A, RIC1, ZNHIT2, EMC6, USP14, AKT1, HDAC2, KIF2A, SLC25A29, H2AC12, MDC1, VTN, SSBP4, NKIRAS2, UBE2M, PKMYT1, ARID1A, WBP4, PPIL3, ARL10, GEN1, CCNL1, GPATCH1, ZMYM3, GMPPB, TRAP1, BSG, DDN, FUS, ARID1B, SPPL3, ZNF737, WDR83, RBSN, SUDS3, APRT, SPAG7, CNOT1, DNAJA1, CCSAP, SNAPC5, ELK1, TTL, UMPS, TRAF2, CAB39
Column: media-2.xlsx-Screen_hit_lists-GBM
Caption: non-targeting controls (110 sgRNAs). In total this library contained 6591 sgRNAs targeting 1079 genes (**Table S1**)

Genes (87): UBE2G2, RIC1, RBBP5, SPPL3, WDR83, COPS2, NUP85, PPP1R2, MDC1, SETD2, VEZT, ATP1A1, URM1, KIF20A, PPRC1, LMNA, ZFX, TBP, HNRNPM, ELP1, STK11, TXNL4A, METTL1, GMPPB, MAT2A, MAD2L2, METTL14, PGD, DSCC1, NHLRC2, PABIR1, CNOT1, MBTPS1, GTF2H5, CAB39, DNM1L, SCAP, METTL3, UMPS, SUPT16H, DNLZ, DIAPH3, TIMM13, ATP6V1G1, GINS2, YME1L1, ALG12, ADAR, PPP6C, MPRIP, TFAP2C, MLST8, NAA38, CNN3, FAU, MELK, PPIH, RRAGA, RAB6A, TM9SF3, KCTD10, ROMO1, CCNE1, ARID1A, NMT1, ARL1, EMC6, CENPA, PGP, PKMYT1, SRCAP, EFR3A, SREBF2, SUDS3, STRADA, UBE2M, ZNF148, COPS4, MTG1, KATNB1, MAP3K7, SNAPC5, AAMP, RPRD2, GEN1, KDM1A, MPHOSPH6
Column: media-2.xlsx-Screen_hit_lists-Unnamed_1
Caption: non-targeting controls (110 sgRNAs). In total this library contained 6591 sgRNAs targeting 1079 genes (**Table S1**)

Genes (85): CENPA, SCAP, GINS2, NUFIP1, CAB39, RBBP5, TSC1, SUDS3, PKMYT1, FAU, SKIC8, ARL1, HGS, RBSN, RTTN, METTL14, HNRNPM, CYB5R4, RMI1, IER3IP1, COPS4, LMNA, WASHC3, STX12, MCL1, ATP6V1G1, DNM1L, VPS45, DNLZ, ZFX, METTL1, SALL1, COMMD3, LAMTOR1, AAMP, ALG12, TIMM13, MBTPS1, CENPK, SRCAP, YTHDF2, VPS51, RNMT, POP1, CENATAC, PGD, CEP120, INO80C, NHLRC2, SCAF4, GMEB2, TBP, DNTTIP2, HEATR1, ALG14, PPP6C, YME1L1, UBE2M, RAB14, KATNB1, WBP4, VEZT, PSMC4, CCNC, COPS2, SUPT16H, SNAPC5, RPRD2, ROMO1, ANKFY1, RIC1, EGLN1, FLCN, MAD2L2, RAB21, SREBF2, GMPPB, PPIH, SLC35A1, ATP6V0D1, ATP1A1, ZNHIT2, METTL3, TXNL4A, NMT1
Column: media-2.xlsx-Screen_hit_lists-Unnamed_2
Caption: non-targeting controls (110 sgRNAs). In total this library contained 6591 sgRNAs targeting 1079 genes (**Table S1**)

Genes (64): RBBP5, AAMP, ATP6V1G1, TRIP12, MLST8, ATP6V0D1, SCAP, DSCC1, STAG2, OXLD1, PSENEN, PGD, CNOT1, POLE4, SYNPO2L, MED16, DNLZ, IMPDH2, FOXM1, ROMO1, CNOT11, TXNL4A, RER1, NHLRC2, MED10, FGFR1, TADA2B, DHCR24, KBTBD2, PPIH, KDM3B, TAF5L, INO80C, RNMT, CCND3, LMNA, MVD, KDM1A, LPO, SREBF2, ATP1A1, DUSP12, HGS, NUP85, ACO2, TSC1, SUPT16H, TSC2, NABP2, NMT1, TBP, SMARCC2, RANBP1, IK, UBE2M, MAT2A, SRP19, PAGR1, METTL3, HDAC2, ZNF148, NR2C2, P2RX2, MDM2
Column: media-2.xlsx-Screen_hit_lists-non-GBM
Caption: non-targeting controls (110 sgRNAs). In total this library contained 6591 sgRNAs targeting 1079 genes (**Table S1**)

Genes (55): METTL3, WDR62, PKMYT1, ARID5A, ARID1A, PKN3, NABP2, VEZT, PSENEN, TBP, MED16, DDN, GLP2R, BLTP2, DHX37, ZBTB45, DUSP12, SNAPC5, COPS2, LRPPRC, VTN, NMT1, MTG1, ZNF367, YTHDF2, DSCC1, EIF3K, NUP85, COPS4, PPIH, MDM2, KLF4, GTF3C2, SMARCC2, RNMT, FGFR1, RER1, HEATR1, GINS2, RBBP5, CAB39, ELP1, CERS4, METTL14, FAM171A2, EGFR, NCAPH2, UBE2M, KLF17, ALG12, SUPT16H, LMNA, STAG2, SRCAP, H2AC12
Column: media-2.xlsx-Screen_hit_lists-Unnamed_4
Caption: non-targeting controls (110 sgRNAs). In total this library contained 6591 sgRNAs targeting 1079 genes (**Table S1**)

Genes (65): UTP3, TXNL4A, GINS2, SREBF2, MAT2A, USP18, KCTD10, PPP6C, AAMP, TGFBR2, COPS5, CAB39, MBTPS1, CNOT1, COPS2, NHLRC2, STAG2, ADAR, PITRM1, AHCY, VPS51, MCL1, PGD, PRRC2A, RIC1, PIK3CA, SUPT16H, TBP, USP14, RNMT, MAP3K7, GTF3C2, CENPA, CDC26, METTL14, DNLZ, COPS4, FGFR1, HGS, SRCAP, GEN1, SUDS3, ROMO1, MVD, PSMC4, EMC6, INO80C, ACO2, COG8, NUP85, NCKAP1, ATP1A1, PKMYT1, GMPPB, VEZT, SCAP, NAA38, CISD3, UBE2M, ATP6V0D1, UMPS, MAD2L2, VPS45, SRP19, RER1
Column: media-2.xlsx-Screen_hit_lists-Unnamed_5
Caption: non-targeting controls (110 sgRNAs). In total this library contained 6591 sgRNAs targeting 1079 genes (**Table S1**)

Genes (86): STK11, ALOX12B, RAB6A, KIFBP, TXNL4A, PGD, QRICH2, FOXM1, SOWAHD, KANK4, IER3IP1, WDR93, GMPPB, FAM124B, MORF4L1, GLP2R, CNEP1R1, LRRC41, EP300, VTN, CD4, CKAP2, TMC8, WFIKKN1, PPCDC, DNAJC7, TSPO, AP3D1, DIO2, ACO2, MEAF6, PSENEN, HDAC8, MEF2D, IFIT5, ZBTB7A, LPAR6, CEBPE, MDM2, KDM3B, LRRC57, STX2, UBE2O, SKIC8, TIMM13, MAT2A, PYGO2, CNOT11, SPINT1, STEEP1, SLC71A1, ODF4, RBSN, MBTPS1, NMT1, PPIH, STAG2, DNM1L, MED15, CCDC25, INO80C, ATRIP, METTL14, RAB21, RMI1, TMEM201, RIC1, USP14, DDX53, MDC1, FLOT2, PKMYT1, CENPK, ABRAXAS1, GEN1, PLK2, CYP2C9, NHLRC2, COPS4, GMPS, ANKFY1, CCSAP, ONECUT3, UMPS, SMARCC2, CENATAC
Column: media-2.xlsx-Screen_hit_lists-Unnamed_6
Caption: non-targeting controls (110 sgRNAs). In total this library contained 6591 sgRNAs targeting 1079 genes (**Table S1**)

Genes (1070): CCNC, PILRB, GPALPP1, RANBP1, ZNF425, DDI2, WWC2, KIAA1191, PHYKPL, DNAJC22, CBLN1, CDKN2A, BRD7, FDXACB1, FH, PCOLCE2, DDN, TM9SF3, MAP1A, LMNA, CD38, KRT17, CCAR2, ZDHHC6, HLA-A, SLC24A1, UNCX, TNFRSF10B, GPHA2, TRAF2, DCST1, ZMYND10, CD4, TIMM13, FERMT3, PUSL1, ADORA1, WASHC3, B3GAT1, DYNLT2, WRAP73, BSG, DHCR24, RPL39, TUBB4A, ANKRD16, ADH4, MGRN1, GABRR2, MYL12A, PTPRM, RASA2, IGFBP6, NRP2, GTF2H5, MFAP2, KDM3B, PRKAR2B, PPP1R3F, ERI1, MDM2, TMEM240, PPP1R2, TMCO2, CIMAP1B, LEMD1, NFE2, PLPP4, PIWIL1, TGFBI, RHOQ, PIM2, EGR1, COL4A1, SLC1A4, PRSS21, WDR90, SELPLG, EPN3, SLTM, WFIKKN1, MEAF6, RBM43, RPIA, LYPLAL1, EXO1, UBE2O, TMEM242, KIAA0825, TRH, NKIRAS2, NABP2, PTGDR, SYT6, GPATCH3, SAXO4, H1-8, C9, PHF14, IRAG2, RNF152, GMEB2, TIMM17A, FUS, PRSS57, MDC1, OR6C6, TGFBR3L, SFTPC, RPL3L, VPS45, RRAGD, GMPS, HNRNPM, H2AX, ZNF582, TMEM95, RMI1, COPS2, AQP3, FAM124B, PFN1, NTMT2, PPCDC, SEMA3E, LAMB3, AP2S1, CASP6, POC1B-GALNT4, SVEP1, CCSAP, PNCK, SNED1, CAB39, AKAP6, IRAK2, SRCAP, DCUN1D2, SMIM3, ACKR5, EMILIN2, CAMKMT, NID1, POLR2M, PANK1, RAI2, SPATA12, LMO2, ANKRD39, SPPL3, CDK13, ACADSB, RNF2, TUBB1, CTPS2, SSX1, MAT2A, CSTL1, INO80C, FOS, PLXNA1, USP18, HRNR, RAB14, ECHDC2, ART1, GAB1, PCDH12, PPRC1, GDF9, CASP12, DIAPH3, EVI5, YIF1A, POLE4, SNX24, ZC3H4, GLP2R, DDX39A, PUM3, CASP9, P2RY11, GSTA3, IAH1, YTHDF2, ARHGEF6, TRMT1L, ZNF23, KANK4, TMEM234, MIIP, SPATA2, TSC22D2, TMC8, NFKB1, TIE1, CALR3, ZNF511, COL3A1, CENPK, TRPV4, PPP1R7, OPA1, SLC25A10, LTB, NUP50, RTL5, SCAF4, OSBPL7, NADK, ZNF626, HELZ2, TMEM132E, TMEM192, ANGEL1, TSPAN3, CPLX4, TSPAN6, STAB1, PTCH1, RIN3, PPM1H, RAB9A, RHOH, NME6, PILRA, SLC13A2, CNTROB, KLF1, SLC35H1, CYP2C9, MRPS27, TRIM6-TRIM34, SLC71A1, PEX3, RAB40C, ARL10, CCNL1, ITGB7, TAF10, MZT2B, WBP4, TMEM106B, PEX19, MAP1LC3B, DEF8, ZNF609, HERC2, SMAGP, AMN, ZNF839, DCLK1, CEBPE, IK, CLK3, ZNF860, CIRBP, RPRD2, PDIK1L, SRRD, SLC22A15, MELK, PDE4B, GPR137B, OR10A2, IER3IP1, GBP2, EFR3A, ADPRS, NEBL, QPRT, NMT1, RER1, FGB, SLC5A2, DDX53, GPR50, BRD9, SND1, GPBP1, MAP2K3, GPA33, RDH11, ATXN7L2, KRTAP1-5, LAMTOR1, LEAP2, PRDM7, NCKAP1, POP1, ZNF500, HES4, EPO, MED18, CYP26A1, PGP, KMT5A, NLRP2, UNG, PAGR1, SENP2, LAMTOR4, OR3A2, KIAA0232, DHFR2, ATG16L1, WDR88, TTC7B, SLC39A2, TYRO3, PKMYT1, HENMT1, ZNF235, IL1R2, AGFG2, DCN, TBP, NUFIP1, CCDC158, ARHGAP9, GINS2, E2F4, MORF4L1, IRF2BP2, DNASE1L2, ALDOB, ENDOU, DNAJA2, LRP5, NF2, SCAP, FZD10, COPZ1, CASP2, CRHR2, CYLD, WDR45B, RSPH9, PSMC4, TMED1, CALD1, CFAP65, QRICH2, SERAC1, MTMR4, FBXL7, RBBP5, YTHDF1, SALL1, ATP6V0D1, SHPK, ASAP3, ZNF446, TAB3, ADAR, TERF2IP, SP2, PATE2, TPK1, FAM89B, CSTF2, FLOT2, LINS1, SUDS3, NAT9, ATP13A4, ADORA2A, ZBTB14, RBMS2, IMPDH2, CDK10, BBX, SCN10A, SPATA33, IGF2BP2, RNF14, MBOAT7, NRM, SPRR1A, ZNF395, DNLZ, TTL, PIPOX, UBA6, ARID3C, LATS2, PLK2, UBTD1, SSBP4, MEGF6, CERS4, ZNF222, CASP3, ANKFY1, HSP90AB1, PKN3, ATRIP, PYROXD2, LRPPRC, EIF3K, SNAPC5, ASIC2, OVCA2, SLC25A47, NAGA, EFCAB12, FOXM1, DTX1, KALRN, MRS2, CCDC25, ANXA4, ZNHIT2, RAD1, RB1, REN, BBC3, ANAPC7, RABGAP1L, RFX2, ESRP1, RGN, DYDC2, PGD, FABP3, CPNE9, TLR3, PHLDA2, DPYSL5, CDHR2, LRIT2, ALDH1L1, VPS18, DAXX, AHCY, KDM6B, GRM7, PEX12, ALG14, SCG3, ABRACL, NHLH1, REG1A, FBXL12, ZBTB7A, SLMAP, ALG10, VPS35, TGFBR2, AP3D1, ELP1, ZNF90, CTBP1, DPY19L1, EMC7, KCNK12, CYB5R4, PRKAG1, BST2, EPAS1, IGSF5, CDH6, SLC33A2, HDAC2, STAM2, ODF4, CCDC77, STAG2, CDCP2, DNM1L, RRH, SURF4, METTL23, METTL1, TIAM1, NR2C2, PDCD5, CLPP, KBTBD2, PHACTR4, HIGD2A, PLEKHA7, NF1, ANXA2R, RTTN, SOX4, LATS1, MEF2D, P2RY13, RANGRF, KCNN2, RRAGA, SKIC8, TAS2R40, MON1B, RTL8C, AAMP, KLHL18, RRBP1, NHLRC2, TSPO, ID4, MCU, EME1, TMPRSS3, PPIB, PITRM1, PRKCA, TMEM40, DENND4B, S1PR4, NCKAP1L, IL13RA2, HEATR1, KLHDC7A, KATNB1, POC1A, SLC26A1, GSC2, CASP7, PAX9, VDAC1, RIN1, GALC, EGFLAM, OR10AD1, SMARCA5, IGFLR1, FAM174A, ZNF14, BLTP2, MIPEP, COMMD3, SPINT1, ATP2C2, PDCD10, ELK1, FBXO8, ST6GALNAC3, CALHM3, KCND2, CENPA, CDC26, MAPK7, SLC25A29, MPHOSPH6, SOX5, UVSSA, RIC1, DRD5, SRPK1, CDKN2B, UBE2M, MAD2L2, RAB41, SLC6A18, PPP6R3, LRRC57, STEEP1, HPN, TIPE1, OR6A2, AACS, MEIS1, ABRAXAS1, DTHD1, PRR12, TXNL4A, SIPA1, LYPD6B, CREBBP, BHMT2, PYGO2, TMC1, RTBDN, MIS18BP1, TMEM259, CLIP3, COG8, TRIT1, RAB10, BAD, DNAJC7, ME3, TP53, MVD, PRAF2, SYT16, EPS15, PABIR1, CALU, AMD1, HGS, LHX9, FAU, WASHC5, PDCD1LG2, TEX11, RNASE12, RNF31, ACP5, CMA1, RASSF5, MAMLD1, NAA38, LLGL1, EGLN1, MED16, MTHFD2, STX12, SPTAN1, SOX11, SEC16B, ASF1A, ADI1, SLC27A1, P2RX2, USP32, ADH5, LRRC71, CKAP2, AK4, FMO3, NT5C2, OR2T8, GJA3, AWAT1, SYNPO2L, PROSER2, SWSAP1, NUP210, VPS51, CDKN2C, FAM120A, PPIL3, ARID1B, BLOC1S2, ERBB3, TMEM201, SULT4A1, TRIP12, PDCL, FITM2, C1QTNF9, BGN, MRM1, KLKB1, PTK2B, PIBF1, TFAP2C, TGFBR1, MRPS18C, EP300, CARM1, FBXO2, DECR2, VSNL1, FBXO17, EGFR, OPN4, ISYNA1, SC5D, MDFI, MTTP, SPAG7, ZNF714, ACVRL1, SNTA1, UBE2G1, CASP8, WDR93, KCTD10, ZNF580, PTBP1, OR5A1, KIFBP, ZFX, RNF144A, SCARB1, FBXW10B, R3HDM4, ZNF185, ZNF148, ICAM3, ZNF578, TM2D3, TRPV2, CASP4, ZDHHC14, REG3A, ZNF469, STX2, WDR83, TADA2B, HCFC1R1, MED15, PEX7, HOXD3, TRNAU1AP, SOWAHD, HEMGN, SEC24A, STARD9, DNAJA1, RASGEF1B, PRH2, TUSC1, SETD9, DHX34, CLTB, DGKQ, ARID1A, STXBP5, SLC51A, GFRA3, CAPN7, STRIP1, SSR4, PTEN, SDR39U1, UMPS, CASP10, COX7A2L, MYEF2, SLC25A35, ZNF346, KLHL23, ALOX12B, RANBP9, BNIP3, GPATCH1, OGFOD2, CYB5B, KLF4, KIFC1, HOXD1, RNASE7, SCNN1D, UBASH3B, TMEM51, LRRC4C, GSDMA, WDR83OS, KRT1, NBL1, PER3, FOXP1, HPRT1, ZNF862, APPL1, TSPAN7, CHCHD6, ARID4B, PRKCI, BCL6, ZBTB45, EGLN2, COPS4, GNMT, TRIM23, NDUFC2, DHX58, PTH, SPICE1, TP53I13, IFI27L1, COPS5, CMYA5, SCO1, ZNF217, MBTPS1, NTPCR, GEN1, SPATA4, B3GALT4, TMEM252, CNOT1, PHRF1, MBD6, KDM1A, SRP19, FBN2, OGFOD3, CENATAC, SMARCC2, CNOT11, ABCG2, HDAC8, ARL2BP, PWWP2B, FXYD1, TSSK1B, USP14, MECOM, ARHGDIG, LDLRAD3, ATAD1, XPO6, MAD1L1, CASQ1, PTPRCAP, ADAMTS5, ARHGEF1, DLG5, FAM117A, SIMC1, VEZT, BRCC3, HNRNPA0, RHNO1, SIDT1, LILRA6, DAPK3, MCL1, ZRANB2, UBE2G2, TSC2, ATP6V1D, GDF10, CD48, SLC25A48, CISD3, CRYBB2, GARS1, DNMBP, ZMYM3, MTG1, PPIH, CAPS, CCND3, DLX5, PPOX, GLIS3, NDP, CCRL2, P4HB, CERS5, ARHGEF15, APBA2, PADI4, CCNG1, MDH1B, NKAIN4, D2HGDH, H1-2, TAF5L, DBF4B, SPACA3, EMC6, MPV17L2, ZNF76, PLCXD3, AKT1, TPRN, PTPN14, COQ3, HYAL2, MS4A15, GBGT1, SLC13A4, HYCC1, CCNE1, MAP3K7, PUS1, ONECUT3, CYP27B1, MED10, VTN, ZSWIM6, ZNF431, DIO2, ZBTB33, ST7, RNF166, IFIT5, CENPQ, HIRIP3, CEP120, CLSPN, LPO, TSPYL6, SOX2, NEUROD2, DRD4, NUP85, APOO, OR52J3, EPHX1, HAMP, IFT54, CDH19, CAND1, USP22, ALG12, LRRC59, TMEM151A, EHD4, ZNF367, MPND, STK11, SMARCD2, ZSCAN9, RNMT, LMO1, STRADA, HADHA, OXLD1, SETD2, KIF2A, BROX, GTF3C2, LRTM2, ROMO1, TAOK1, CYP27C1, THAP4, SLC35A1, CLPB, CCNI, CLDN3, OLA1, ZNF737, MATK, CLPSL1, DUSP12, TMUB1, CRACDL, COX6A2, GRAMD1B, KLHL17, WNT1, RBSN, ASXL1, METTL14, PSENEN, LPAR6, ARID3A, DSC3, TRAP1, ST3GAL3, DNTTIP2, SMCHD1, ATP6V1G1, HSF5, TOP1MT, BGLAP, PTCHD1, LGR6, DNAH10, IL23A, UTP3, KDM5A, SLC31A1, CGN, STOX1, RUSC1, CNN3, CASP14, MZB1, RNASEH1, IQCC, TRIM46, NCAPH2, FAM171A2, RGS13, METTL3, PIGL, H2AC12, APRT, TFDP2, SUPT16H, MLST8, AFF2, SLC49A3, CLDN15, HTR3D, LEMD2, RANBP2, NANP, FGFR1, LRRC41, ATP2B3, IQGAP3, DAZAP2, SREBF2, SLC38A12, CASP1, ARL1, DHX37, RAB1A, RFK, KIF20A, FLCN, USF1, FBXO42, ACAD10, CIMIP2A, CCDC172, ADRA2B, KLF17, PMS2, ARID5A, HID1, PRRC2A, GATA1, PYM1, ELAC1, NAT2, CDH11, MOGAT3, PPP6C, MORC4, RAB6A, ACP3, FSD1, DAB2IP, URM1, RAB40A, FUT7, TLE1, ALG9, TFCP2L1, BLOC1S1, CMTM3, KDM5B, FAM76B, VPS13C, WDR62, DSCC1, PAX6, PRELID3A, RAB21, YME1L1, JMJD8, ZNF559, CASP5, CNEP1R1, FRK, EGFL6, NMT2, ATP1A1, TXNDC12, RAX2, EPOR, HJV, SACK1E, RMND1, GRM5, MPRIP, CALB2, PRKRIP1, CHAC2, SIGLECL1, CCDC167, OR10A3, PLEKHG4, PRL, GMPPB, PPP4R1, PIK3CA, CLEC1A, KLF6, FBXO36, SOBP, EFNA4, IL1A, TSC1, CLN3, ACO2, RTL9
Column: media-2.xlsx-Screen_hits_by_gene-Unnamed_0
Caption: non-targeting controls (110 sgRNAs). In total this library contained 6591 sgRNAs targeting 1079 genes (**Table S1**)

Paper: PMC9881972 (part 1 of 2)
